Paper: PMC11655923
Source: Rummagene, which extracts columns of genes from supplementary tables. Genes are given as human symbols even where the study used another organism, and not in the table's order.

Column: 12672_2024_1672_MOESM1_ESM.xlsx-Sheet1-Unnamed_1
Genes (306): A2M ABL1 ADCY5 AGPAT2 AGTR1 AIFM1 AKT1 APEX1 APOC3 APOE APP APTX AR ARHGAP1 ATF2 ATM ATP5PO ATR BAK1 BAX BCL2 BDNF BLM BMAL1 BMI1 BRCA1 BRCA2 BSCL2 BUB1B BUB3 C1QA CACNA1A CAT CCN2 CCNA2 CDC42 CDK1 CDK7 CDKN1A CDKN2A CDKN2B CEBPA CEBPB CETP CHEK2 CISD2 CLOCK CLU CNR1 COQ7 CREB1 CREBBP CSNK1E CTF1 CTNNB1 DBN1 DDIT3 DGAT1 DLL3 E2F1 EEF1A1 EEF1E1 EEF2 EFEMP1 EGF EGFR EGR1 EIF5A2 ELN EMD EP300 EPOR EPS8 ERBB2 ERCC1 ERCC2 ERCC3 ERCC4 ERCC5 ERCC6 ERCC8 ESR1 FAS FEN1 FGF21 FGF23 FGFR1 FLT1 FOS FOXM1 FOXO1 FOXO3 FOXO4 GCLC GCLM GDF11 GH1 GHR GHRH GHRHR GPX1 GPX4 GRB2 GRN GSK3A GSK3B GSR GSS GSTA4 GSTP1 GTF2H2 H2AX HBP1 HDAC1 HDAC2 HDAC3 HELLS HESX1 HIC1 HIF1A HMGB1 HMGB2 HOXB7 HOXC4 HRAS HSF1 HSP90AA1 HSPA1A HSPA1B HSPA8 HSPA9 HSPD1 HTRA2 HTT IFNB1 IGF1 IGF1R IGF2 IGFBP2 IGFBP3 IKBKB IL2 IL2RG IL6 IL7 IL7R INS INSR IRS1 IRS2 JAK2 JUN JUND KCNA3 KL LEP LEPR LMNA LMNB1 LRP2 MAP3K5 MAPK14 MAPK3 MAPK8 MAPK9 MAPT MAX MDM2 MED1 MIF MLH1 MSRA MT-CO1 MT1E MTOR MXD1 MXI1 MYC NBN NCOR1 NCOR2 NFE2L1 NFE2L2 NFKB1 NFKB2 NFKBIA NGF NGFR NOG NR3C1 NRG1 NUDT1 PAPPA PARP1 PCK1 PCMT1 PCNA PDGFB PDGFRA PDGFRB PDPK1 PEX5 PIK3CA PIK3CB PIK3R1 PIN1 PLAU PLCG2 PMCH PML POLA1 POLB POLD1 POLG PON1 POU1F1 PPARA PPARG PPARGC1A PPM1D PPP1CA PRDX1 PRKCA PRKCD PRKDC PROP1 PSEN1 PTEN PTGS2 PTK2 PTK2B PTPN1 PTPN11 PYCR1 RAD51 RAD52 RAE1 RB1 RECQL4 RELA RET RGN RICTOR RPA1 S100B SDHC SERPINE1 SHC1 SIN3A SIRT1 SIRT3 SIRT6 SIRT7 SLC13A1 SNCG SOCS2 SOD1 SOD2 SP1 SPRTN SQSTM1 SST SSTR3 STAT3 STAT5A STAT5B STK11 STUB1 SUMO1 SUN1 TAF1 TBP TCF3 TERF1 TERF2 TERT TFAP2A TFDP1 TGFB1 TNF TOP1 TOP2A TOP2B TOP3B TP53 TP53BP1 TP63 TP73 TPP2 TRAP1 TRPV1 TXN UBB UBE2I UCHL1 UCP1 UCP2 UCP3 VCP VEGFA WRN XPA XRCC5 XRCC6 YWHAZ ZMPSTE24
